Paper: PMC11831233 (part 15 of 20)
Gene lists read by software from the paper's tables and supplementary files (Rummagene). Names were converted to human gene symbols, whatever the organism studied; row order is not kept.

Column: NIHMS2052781-supplement-6.xlsx-LNCaP95_Intron_983_QII_genes-LNCaP95_Intronic_QII_genes
Genes (971): CCDC157, SNAPC5, DPH5, FXN, PTPN4, MICAL2, TUBGCP4, ZNF777, SANBR, ATAD3C, MLH1, RAD52, TCTN1, ANKFY1, THEM6, POLR3G, DGKH, ZNF585B, KIAA0753, ZDHHC18, ASCC3, WDHD1, MRPS26, CPT1C, C2CD2L, PPP1R21, GLS2, MTRR, CPSF4, C2CD3, SLC43A1, HLA-DMA, TANC2, PAICS, BCLAF3, SMIM11, BANP, IPO8, CHMP2B, BLM, MKNK1, UQCC3, SLC25A17, STXBP5L, E2F3, SPA17, FOXN3, RAI14, ANK3, CSTPP1, IL1RAP, YBEY, FANCI, CDADC1, PEX26, CSTF3, POMGNT2, UTP4, MRPS28, PTMA, TAP2, HAUS2, SPRY1, DRG1, RIMS3, TEN1, HNRNPA0, QTGAL, TSPAN33, WDR72, POLR2G, CAMSAP1, PIGL, ABCC10, UCHL5, SEPTIN11, MKLN1, C1GALT1, ATG7, MTARC1, ACACB, CYREN, ZNF507, RPS27L, SPRED1, DSG2, GAMT, CHEK1, SNRPF, RALY, MSTO1, THRA, PRR5, EXOG, SEC63, ATP1B1, SSH2, MYO19, PTPRG, YAE1, CMTM7, NEXMIF, TEAD4, WWP1, SAMD11, ATP5IF1, TLE1, NEK6, CAAP1, CHST3, ARHGEF40, MRPS22, CLTCL1, MAPK12, XYLB, MRPL58, PITPNM2, DHCR24, ZNG1A, MYO5A, NDUFA8, FAM229B, TRIP12, ZNF557, CD276, ELP6, MME, HMX1, RNASEH2A, RRP7A, SAP130, SLC19A1, DDX54, FAH, ZNG1F, TTC8, NOMO1, PPP2R5C, PTPRB, SHISA5, MAN2B2, ZFP82, FIGNL1, SDC2, SRC, SLC16A9, FEZ2, ANO10, ADCK1, HMGN5, SLC13A3, INPP4A, CLOCK, TMEM43, SON, ATP5MJ, ZNF19, MND1, PSD3, COQ3, TMTC2, MVB12B, SLC25A38, APOLD1, DENND2C, GLCCI1, SLC25A46, ACP6, TCAP, LSM4, OCRL, RECQL, IPO5, ING5, PARP10, SMAD1, PRCP, DCUN1D4, QDPR, SVIP, SH3KBP1, KIN, HOXB13, SLC39A8, DECR1, CENPI, NRP1, ACSL3, GLYATL2, SP1, CPS1, SNX19, FCGBP, TRUB2, DHRS7, MAX, ZNF800, VPS13A, PAK1, TRMO, GCFC2, NRXN3, IMP4, CAPN1, GTF3C4, GART, LRRC41, MANEAL, TMX3, SMC6, SKP2, FKBP15, RMC1, MRPS30, FRYL, PSIP1, PPCDC, TUT4, SCAF11, ACADM, ZNF783, ARSB, EIF2B3, PITHD1, CGGBP1, TUBGCP5, PTPRE, HDDC2, PGAP6, ASAH2B, ZNG1E, BECN1, ZNF385B, SERAC1, KLK15, TTYH2, TBC1D5, NUCLEOLIN, SLC35D4, MESD, DNAJC22, ARHGEF2, USP49, FAM185A, ZNF582, NPM1, PSMD14, WDR62, TCAIM, MKI67, SLC23A2, PLGRKT, ZFX, NUDT6, ZNF561, ETFB, UNC80, MAD1L1, TYW5, MYBBP1A, ARHGEF17, NME7, MAPKBP1, SPATS2, SCAP, ATAD2, GSS, DAPL1, WDR76, PTPN9, RRP36, GALNT10, BRIP1, KATNAL2, WDR45, OTUD6B, WDR74, TFRC, RMDN2, POLD1, ERCC8, ADCY1, PEX16, SMARCB1, APBB1, ECSIT, EVL, ZNF362, SIM2, SPRYD7, MAML3, DYRK4, WASF1, APP, MTIF2, ACP3, AKT1, RELCH, CISD1, PXYLP1, CHD7, ATIC, MCU, RPA2, ENOX1, ZBTB1, TLN1, ZNF569, CYRIA, WDR90, RFC4, DDIAS, GPR137, ARSK, DCBLD1, SMG5, FN1, CCNT2, MAGI2, TMEM98, SLC38A10, POLI, TADA2A, SPOCK1, ECPAS, KEAP1, DPM2, RCC1L, KLHL23, ZNF254, CROT, PPP1CA, KRABD5, C12orf60, PIK3R2, BARX2, ZNF519, PCGF6, CCT8, LAMTOR1, H2AZ2, XRCC2, EPB41L1, TYW2, PTN, ELP4, ZNF529, ZZZ3, ZNF589, MOB3A, HSP90AA1, RAPH1, SLC39A11, FKBP5, PRORP, SULT1A1, STRIP2, MGLL, NUP42, RAPGEFL1, LIG1, MFF, EIF4E, SSH1, SNRK, SAMD4A, FCHSD2, CTIF, HSPA14, CPNE7, ABCA7, FARS2, PRPS2, GDAP1, DDI2, IDS, NOMO3, FNDC3A, RPP30, MRPS33, ADPRHL1, NBN, RFC1, SNURF, CEP76, VAC14, PTEN, ZWILCH, CCDC15, BCL2L13, SCMH1, GNL3L, ETV5, ZDHHC16, NPHP1, PAXIP1, NAA15, MLH3, TMEM184C, CYCS, PYROXD2, ARGLU1, HECTD2, TRPS1, CHMP1A, QRICH2, ASPSCR1, CHTF8, REEP5, CNTLN, ATP5MC1, API5, MRPS18B, GRK4, KPNB1, ZNF782, UGGT2, ASF1B, ASAP1, TDG, ATP5F1C, DNAJB14, SNX29, PILRB, NDUFV3, DDAH1, GPHRA, KCTD2, ZNF432, CAMKMT, TRMT44, AGRN, COQ2, CLBA1, PDE4A, ERCC3, STK3, WDR19, GALNT18, NCAPH, KLHL5, FAM219A, EIPR1, CLTA, MORN4, KIF2A, PACRGL, SLC39A10, XPNPEP3, RNF135, BMPR1B, ISOC1, LRRC49, LLGL2, PIK3CA, SMKR1, CCDC125, ZDHHC11, GPR180, SEC14L1, PSPH, DPYSL3, JKAMP, CTU1, NANS, KIAA1328, SS18L1, INTU, SLF2, RNF220, ZHX3, KLHL35, SORD, NSMAF, PRSS23, GGT1, ST6GALNAC1, TMEM186, PLOD3, PRKAR2B, RAD51, PITX1, KHDRBS3, DUT, PRKD1, RANBP3, TSPAN3, NLN, NDUFB1, SLC36A4, XKR9, PRCC, RWDD2B, SKA2, POLR2E, UNG, ZNF512B, MYPOP, TRMU, ST3GAL1, SEPTIN7, GALNT14, PITPNB, CAT, IL17RE, PIGC, ILF3, THRB, C15orf40, HNF1B, SSBP3, SMARCD3, XRCC4, DLG3, PPFIA3, ZNF827, ASRGL1, LYPD6, GNPDA2, MRPS25, AHCYL2, CAPN13, ALG10, PRKCSH, ESCO2, OXCT1, BRD3, ARK2N, PSMD11, MFSD1, VPS50, DNAJC9, EIF2B5, HMGCR, CENPO, NIPAL1, FASTKD4, ANKRD10, SLC4A7, COLGALT1, KCNQ4, NCLN, SLC6A11, MGST2, SPIRE2, PSMB5, TRIM65, LYPLA1, WWOX, SSR3, ATG4D, ERMARD, PLEKHB2, ZNF621, ACAP3, NSUN6, HMBS, SLC44A1, PIGH, SPINDOC, NOPCHAP1, MRPS27, DHDDS, GCA, CCDC138, ANKS1A, THUMPD3, METAP1D, ZNF318, VARS1, DDX10, IFT122, FBXO36, FH, PLA1A, ATG10, SMIM20, SH3BGRL, NDUFB2, MRPS6, TMX4, CCDC126, ZNF251, AUTS2, ZC3H7B, ARRB1, MYBL2, PABPC1, MTG2, BBS9, ITGB3BP, CLPB, URGCP, NRDE2, MITF, CASP6, LMF1, PHLDB1, PRKRA, DYM, GRHPR, TSLIG3B, RMI2, DNAH14, RPN1, LEPROTL1, HADHA, DNAJB12, SMYD4, LRRC40, CDCA5, VRK1, SHQ1, FLOT2, SPC25, TIMM50, EHMT1, SKA3, TRNT1, TESC, PRMT2, SSBP1, HIGD1A, ZNF189, RNPC3, NOL7, NCAPD3, METAP1, ZNF195, SIMC1, VPS26B, BRI3BP, MIPOL1, ZNF331, PCBD2, GPC6, SAMM50, IFNAR2, LRIG3, PHF2, NGDN, UBE2N, AVL9, CELF2, IL13RA1, CTCF, CS, ZNF611, NAV1, NLRP2, HEATR3, DESI1, ORC1, PTRH1, NACC1, SYNE4, SLC6A16, RNF150, STK33, ZNF577, GALNT1, CDCA7, FANCD2, PCNX4, AP1B1, ANKLE2, ABCF1, RFLNB, RPS6KC1, COG8, MAPRE3, IL1R1, NSL1, PIERCE1, WNT10B, RCAN1, BIK, KIF13A, HSD17B4, YIPF1, NMRAL1, ZNF75A, ARHGAP32, NOC3L, MIPEP, LYRM4, PXN, SSR1, GUF1, RAP1GAP2, ZNF239, IGIP, PSTPIP2, NXF2, CHAF1B, ASCC2, SLC38A7, PPP3CA, EPC2, DEPDC5, THADA, PSMC1, ADGRG6, DNAJC17, GTF2H2C, ZNF562, MRPS18C, ROCK1, PKIB, VPS13C, MKKS, GNB1L, MFSD12, CFAP97, APBA2, NECTIN3, MED24, SMG9, ZNF549, SFXN4, EMP2, NEBL, CASP8, ACVR1, DHRS4L2, LRBA, EEFSEC, POU5F1, ADK, TIMELESS, MATCAP2, NOTCH2, BID, CAPRIN1, SESTD1, MYO10, COL4A5, DOC2A, MYLK, FBXW2, ST6GAL1, ZDHHC2, SMC1A, PIGN, AGAP6, PLEC, ATRNL1, MMS22L, EFNA5, SPIDR, LIPA, IFNGR2, HSDL2, DPF2, ZCCHC24, SLC25A10, EIF4E2, PEX5, BEX3, GLRX3, ZNF583, RFC3, NAIP, TUSC3, ARHGEF11, IQCN, NACC2, ARHGEF1, SOCS5, OGFOD1, ARAP3, CERS6, GTF2H2, STK32C, PSMG4, TMED3, GLCE, DTL, SPECC1, FBRSL1, TACO1, SLCO4A1, NOL3, MUC20, PCDH1, AGAP5, ALPK3, ZNF48, SULT1A3, IQGAP2, RUNDC1, EDA, SAXO6, FTCDNL1, POLR2F, PIAS1, LRCH1, OGFRL1, PCSK6, GALNT7, RNF4, MRPL11, DDX56, NTMT1, FANCA, ACAA1, ZNF600, SRGAP2, FAM120B, WRAP73, ZNF675, E2F1, VOPP1, HS6ST1, CRYM, TADA3, SIN3A, DCAKD, CLYBL, CLMB, PPIA, TOPBP1, TEF, SMN2, RCN1, POLR3E, EIF3K, NMNAT2, FARSB, CCDC51, PPM1A, PPT1, DNASE1L1, MTERF4, LTBP3, NLRX1, RBBP7, NOVA1, BTBD9, ABCD1, ZNF710, ICA1L, CNTNAP2, EEF1D, PBLD, MRPL27, PBK, CCDC32, SEC22C, PHF8, EIF3C, AGAP4, WDR82, AFG1L, XRCC3, HAGHL, NTAQ1, RNF2, MRPS5, BTBD1, BMP1, PARN, TTC5, CGREF1, CHD4, NDRG3, BMERB1, TRIM44, VAV2, ZFTRAF1, KIF5C, ECHS1, BCL2L12, PTPN3, INPP5A, MNS1, DDX19A, DNAJC6, VWA8, SAAL1, UTRN, TJP2, RNF14, CDK14, GABPB2, CHMP6, OXNAD1, DCTN5, RHOF, PTPRS, CCDC69, IPO11, RPS6KA1, CHD6, PRIM1, LNPEP, RTKN2, CCDC137, RCBTB1, BUD23, KIAA0319L, PSD4, RAVER2, DTX2, RARG, KCNJ14, SSX2IP, XXYLT1, SLC27A2, POFUT1, SLIRP, DNHD1, ATRN, PKP4, LRFN3, SLC30A5, SSU72, PIGK, SLAIN2, CENPP, RUNX1, C1orf159, DLD, NAA11, SYNGAP1, EARS2, ZNRF1, NOSIP, GMDS, GPD2, SMIM12, MTHFD1L, PHLPP1, FUBP1, WDR89, TBX1, ZNF142, SCLT1, OVOL2, PRUNE2, RIF1, SAMD13, C17orf75, SSRP1, CSPG5, ATP13A2, DDX18, TIMM9, CRISPLD2, MAF, STAU2, MICALL2, LSM6, RXRA, ZNF91, B9D1, SERBP1, IDUA, SSBP4, MTERF1, TMEFF2, STIM1, ZNF462, RSPO4, CIAO1, VPS53, FTSJ3, FOXM1, COQ8A, SUMF1, PRRG4

Column: NIHMS2052781-supplement-6.xlsx-LNCaP95_Intron_1806_QIV_genes-LNCaP_Intronic_QIV_genes
Genes (1798): CDCA8, SCARB1, OPA1, SHROOM3, MED9, EIF3H, RBM47, SFT2D1, HECTD1, TSC22D4, PRDX3, CLN8, ALG11, ZNF592, TMEM63B, STK17B, CUL4A, TSC1, LPIN1, YIPF2, NDUFS1, KCTD18, TARS2, STEEP1, RASSF3, TACC1, DDB1, KNSTRN, DHX32, PHGDH, TEP1, TRPM8, TLK2, CBX1, CLCN3, RIMKLA, RAB5B, EPRS1, R3HDM2, UBXN7, ZDHHC17, EPHA1, TRAPPC8, SOX4, C2orf42, STRAP, MYL12B, NDRG2, NPIPA1, PLEKHM2, KIF20A, SLC25A42, UGCG, ALKBH5, MMD, OTUD4, GPSM2, TGFBR1, RIOK1, PRRC2B, PSMC6, TMED10, APMAP, MPZL1, BPTF, MRPS15, SH3BP5, ELAPOR2, SSR2, NIF3L1, FDFT1, HMGCS1, CEP120, NPRL3, NIPA1, TOMM70, AEN, ADAM9, TBC1D22B, CAPZA2, CCNK, ZNF701, SLC49A4, ZNF267, RPS7, RNF11, YWHAE, IKZF4, IVNS1ABP, COX14, CHMP4C, PNISR, SLC7A1, STN1, TP53INP1, NFRKB, ANKRD49, HIBADH, RNF185, ALKBH4, RANBP9, NEMF, JMY, RPS8, REEP3, KIF11, TRAFD1, ARID4B, CEP89, UGDH, ARHGAP26, ENTPD6, DARS2, USP16, GLG1, AMMECR1L, DLST, KAT6B, PWWP2B, TMEM254, TMEM127, GOLT1A, SOD1, GOLPH3L, QSOX1, COP1, CRAT, AP1AR, ACADSB, ELP3, ATXN2L, HID1, CAST, MYH9, SWI5, TMEM258, TLCD3A, SNW1, PLEKHB1, KXD1, PSRC1, NET1, UHMK1, MYRIP, ZNF236, BTRC, ABL2, BOD1L1, FDPS, NCKAP1, BEND7, ECI2, PGPEP1, CKAP4, RPS12, TPRA1, RPRD2, SLC15A4, MTMR3, FAM53C, GRHL1, HACL1, ACSM3, STX7, PYCR1, ACOT9, TMBIM1, CHD2, LSM14A, SPAG9, USP28, SREBF2, RTN4, SRSF11, SUPT3H, APBA3, PCSK7, RMI1, TAOK1, PSMD4, RMDN1, APAF1, USP3, NDUFB3, TADA2B, RNF121, YIPF6, CFLAR, SEC24B, PCM1, STIL, PIK3C3, AMBRA1, TPT1, WSB2, PSEN1, PSMD8, NFXL1, UNC13B, ANLN, ACAT1, HEMK2, MMUT, CYB5A, NAPA, CHCHD2, PAIP1, MIER2, NECAP2, KHDC4, CBLB, SNX9, HYCC2, ZCCHC9, SLBP, SPG11, ZNF480, DLG4, TRIM13, SULT1C2, PATL1, GTF2H3, ELF1, ITPRID2, ATG2B, ABCC1, TCEANC2, PXDN, COBLL1, ZNF844, PROSER2, MISO1, DYNC1LI2, LARS1, ZNF658, XPO6, HDLBP, PHLPP2, PLEKHA5, MINDY2, TASOR, CCDC7, ZNF615, ADIPOR1, ZKSCAN5, CCDC12, PTPN12, KLHL15, ANAPC16, DNAJC3, NUMB, ZNF444, BRAF, TXNL4B, COPS4, NCOA3, RSBN1, PTK2B, GDF11, CKAP2L, TBK1, CBS, C5orf22, BIRC6, UBAP1, CFAP36, FHIP2B, MAP2K1, UBE2V2, KLK4, TWSG1, RPAP1, CDC25C, HTT, HELZ, BSDC1, PHF20L1, ZCRB1, FAM114A1, SDCBP, HP1BP3, FN3KRP, NPIPA7, PTCH1, TBC1D2, JMJD6, CDK8, FAM234A, MBIP, ZFYVE16, RAB11A, ABHD10, UBN1, AKT2, UBFD1, SRRM2, DCTN4, ODR4, DR1, SQSTM1, CTNND1, ARID1B, BNIP2, EIF3D, RO60, SUGP2, CMBL, ASXL1, MCFD2, GOLGA1, SOS1, ASCC1, ZBTB48, RCN3, COG1, LAMA3, OGFR, ARHGEF9, CEP170, SMIM14, UBE2R2, KDM2A, DESI2, C20orf96, NELFCD, STK40, PSMD13, SEC31A, MTX3, LEO1, SAV1, FAM193A, PHC3, TAF5, MED18, GSTT2, PRUNE1, USO1, NEDD1, SPINT2, AP4M1, KIF14, NIPBL, HEXIM2, AIDA, CTR9, MTPN, ZNF12, CAPN7, ATP5PO, PPP4C, NHSL3, BCL9, IREB2, ABRAXAS2, CYB5D2, USP8, AMFR, KPNA4, RNF38, GOLPH3, CDK11B, MBNL2, FUNDC2, BPNT1, G2E3, MTF2, GPBP1, DDOST, ATN1, WDTC1, TFG, IFRD1, ZNF638, SLC12A7, XPNPEP1, MED30, DNTTIP1, SLC16A1, SLC7A8, EMC7, ZBTB45, ZNF623, LARGE2, SORT1, ZC2HC1A, ETFRF1, INPP5K, ARRDC3, VPS52, PSME4, MTR, PABPC4, ZSCAN21, LRRC8A, PKN2, GFOD2, CPAP, COG5, MMACHC, KDM4B, SYF2, CHD1L, BCAS2, TEFM, ATP1A1, BCAR1, FKBP3, P3H1, CREB3L4, GRAMD4, PNPLA6, LAMP2, ARF1, UGP2, TRIM38, PROS1, NUB1, TRMT10B, VDAC2, LRSAM1, CASP3, DCP1A, RC3H2, MTRF1L, KDM5B, HDAC1, COIL, POLH, ATP13A3, CASD1, CETN3, PIGU, RSAD1, NDFIP1, STRIP1, CCDC59, PRTG, LEMD3, NUP133, PIK3C2A, ZNF677, MTREX, SLC17A5, CEP95, PANK3, CWF19L2, BCL2L1, CCNG1, AAK1, KLF3, TMEM184A, NOL4L, CAPN2, SUCO, ATOSA, BRPF3, SCAMP1, UBE2I, NIBAN1, EXOC5, SEC23A, SMAD9, GNAL, MARCHF7, PDLIM7, CCNC, UBE2O, KMT2A, SFSWAP, SLC30A7, ULK1, IL6ST, TMEM245, BRD1, RANGAP1, SNRPA, PRDX5, ORC4, SPDL1, LITAF, EIF2B1, NDUFV1, WDR6, TUBE1, ATAD2B, SLC41A1, FCHO2, ACO2, SLC7A5, ZNF197, OTUD5, RMND1, CLN5, MAST4, ILRUN, BCL7A, CDKN3, TAPBP, CEP55, NEDD4L, CDC37L1, ENC1, ZSWIM7, TTC3, PDLIM5, OSGIN2, GPN3, TUBD1, NUDT4, MTHFD2, EIF2AK3, ZBTB21, HDAC3, L2HGDH, RAB11FIP5, BIN3, CLINT1, JUP, RNF126, PPIH, CCNT1, CTTNBP2NL, MTRFR, AKIRIN2, DOCK1, CD164, RAB6A, STXBP3, MOCOS, ACTN4, C1orf52, CGRRF1, EDEM2, ATP6V0D1, RAB33B, KIFC1, MED19, PLIN3, SH3BP5L, CYB5R3, HBS1L, MYNN, HGD, RAB21, MGAT1, ASMTL, ANKRA2, SRP54, YIPF5, PARD6B, NUDT15, RECQL5, MCRS1, NEK2, EPAS1, VPS37C, ZDHHC7, LSS, CD320, RSPRY1, CCDC77, UQCRC2, COPE, RBX1, CCNH, TOR1AIP1, GOT1, PDXDC1, TMEM59, CNOT6L, PLEKHA3, PLXND1, SLC38A2, ABI2, SCAMP3, POC5, SPTY2D1, LMBRD1, SPG21, SNX27, WRNIP1, HIVEP1, DLGAP5, ATG2A, EPC1, COPZ1, TMEM123, FYCO1, AMN1, IL10RB, UFL1, DEAF1, TMF1, PIP4P2, MBP, MAP7D1, TRIM41, CD9, BIRC2, TPX2, NOA1, TM2D1, LTA4H, INTS2, TNFRSF10C, DRAM2, RAB32, DSP, CEP350, RALGDS, IFT52, AGK, NVL, KCTD3, KDM5C, AGO3, ELP5, DBF4, KCTD13, RNF20, FAN1, CEP43, UBA2, FOXN2, WAC, RAF1, FLOT1, ZFP14, VAPA, PRPF39, SUPT5H, CDK19, GFM1, SNX13, SYPL1, ADI1, AGPAT5, METTL14, DUSP4, CASC3, MEF2D, GOLGA3, NDE1, RAI1, SETD5, NRBP1, VRK3, RPL23A, ZBTB11, PKM, TMED9, MTUS1, TM9SF3, ZNF500, KARS1, CHD9, PHF20, NDUFC1, RINT1, MASTL, GNB1, ANXA5, SYNRG, RB1CC1, SLC25A37, OIP5, VEZT, SOAT1, MAP4K3, SCNN1G, HEATR5B, GID8, CCDC24, ZNF689, TCEA1, WWC1, GGCX, MKS1, MRPS35, MTHFR, ARHGAP12, APPL1, ATP6V1B2, ZZEF1, USP40, EIF2D, TRIM33, PFDN4, LIG3, NBPF12, GARRE1, GORASP2, GRIPAP1, LIMA1, ARMC10, SIRT5, BNIP1, USP24, CALCOCO2, RBBP6, ZNF674, ANKRD13A, ZBTB4, BRK1, CNOT11, PPP1R11, NTPCR, DIMT1, DCAF7, HIF1A, PNKD, POLB, DOP1B, LATS2, JADE1, NSD3, IFT22, SNRNP70, TRA2A, MICU1, MPC1, KLHL25, CEMIP2, RAB30, RPIA, FADS2, RGS12, PAN2, SLC19A2, SAMD4B, SUN1, ZNF280B, GPR153, IRF3, ZNF616, GNPAT, PTPRF, HACD3, LATS1, SIX4, BSPRY, ZNF207, IP6K2, NFYA, GMCL1, CSNK1A1, FBXO25, ZRANB2, PBX4, TOB1, SOCS7, XBP1, TSC2, TMEM41B, STRADB, ITGA6, UBE3A, ZC3H11A, SEC24C, NSMCE2, ERGIC2, CCNL2, KLHDC10, GOLM1, PPP2R1A, ESYT1, BARD1, SURF4, SDHC, PRKD2, MORF4L2, RMP64, RPL6, MNAT1, RBM41, MAPRE1, NFAT5, FSCN1, AKAP9, DAGLB, OSGEP, SF3B6, TMEM167A, CSNK2A2, RAB3GAP1, DRC4, CLMN, MAST3, SMARCAD1, GPATCH8, PDCD4, ZNF680, PNCK, TNIP2, KDM3A, FOXP1, OGT, PIH1D1, H2BC11, ANKRD36C, CDC42EP4, DDB2, ASNS, NOAZFP, SBK1, STAT5B, NBPF11, PIP5K1A, NDC80, TAB2, CERS5, CAND1, CNDP2, KMT2C, NUSAP1, DGCR2, SLFN5, PSMB1, NARF, PPP2CB, EAPP, ZFP37, GTF3C5, EXT1, GAS2L3, PDE9A, VEGFA, CNTROB, MLXIP, THAP4, OTULIN, DNAJC27, GAPVD1, TMCO1, RBM25, SNRPG, SCML1, SLC66A2, SF3B2, DCP2, RUMY2, SNX3, MED17, CPLANE1, ANKMY2, WDR26, UBR5, VPS35, RAC1, SERINC2, NUCB2, FBXO33, SPON2, GCC2, MARCHF5, RBL2, CALCOCO1, CAP1, EMC2, BUB1B, IFT46, METTL3, SIK2, MVD, RAB4A, NUDCD2, B4GALT4, SNIP1, DHX40, ACVR1B, AGR2, SESN2, CLSTN3, SASH1, RAB18, GPR158, TRRAP, OCLN, RETSAT, LONRF1, CANX, VCPIP1, SQLE, LAMTOR4, DUSP11, ARL3, PPP2R2D, CENPQ, BTN2A2, SKIL, TSPAN13, RPL38, SNX2, KIF3B, TXNRD2, TICRR, LCA5, OSBPL2, PALLD, SELENOF, PDCD10, UBQLN1, TTF1, EIF4B, FNIP2, IGBP1, G3BP2, NEDD9, ZNF526, MOB1B, RAB11FIP3, CDCA2, HMBOX1, VAMP7, TCEAL3, CLCN6, TDP1, F2RL1, VIPR1, EXOC1, UBAC2, PLLP, ARRDC1, PSMB3, ASS1, OSBPL11, ATP6V0E1, ZSCAN23, CKAP2, TRUB1, HAPSTR1, ZNF146, WDR37, PGRMC2, NDUFAB1, KRIT1, PRDX1, SIAE, DUSP10, TBL2, ZMYM5, SNX1, CENATAC, AKAP12, GRB7, DAD1, PPFIBP1, PAPOLG, BACE2, BZW2, SLC4A1AP, TBCK, PDE6D, PXK, IARS2, PGAM1, UBR2, HEBP1, OSTC, POLR3A, RBPJ, ATP5F1B, INSIG1, CEP57, RAB1B, FRA10AC1, TBC1D25, EFHC1, IRF2, NUDCD1, POP5, FBXO48, SP4, BTF3, FAM222B, XPO1, CERT1, RNPS1, ASH1L, ZMYM2, ARPC1A, EXOSC8, TMEM268, UPRT, CAPN5, CNOT8, ZNF839, TRAPPC6A, ANKRD12, RAD17, GOLGB1, KDM3B, PIF1, HGS, ENPP5, IBTK, EIF3I, RAB12, HOOK3, ECT2, SLC39A9, HARBI1, GIGYF2, PARPBP, RPAIN, USP42, TRMT2B, PPIL3, RPL34, IDI1, DYNC2LI1, ANXA11, EHF, PEX3, PLK4, SYTL1, ARL17B, HIVEP2, SAFB, RAB8B, TTC6, MEX3D, PCCA, MSL2, RBM48, MTMR14, CLTC, CTBP1, PRDM4, EMC3, MGME1, SNX16, IKZF5, UQCRC1, SAFB2, MYL6B, EIF2S2, DCAF12, OTULINL, DDX55, ASB7, STX5, PRR14L, ALDH6A1, ATP7A, PHLDB3, BTBD3, GPR107, ZW10, MINPP1, TUFT1, MSN, CD63, MTF1, YAP1, NDUFA5, EML1, ZBTB5, ZNF397, SLC25A27, ALMS1, SIRT1, SLC20A2, CAMLG, ELOVL7, LDAF1, GTF2B, URB1, AURKA, TPRKB, ERO1B, STEAP1, SENP7, KCMF1, ABR, CYFIP1, DNMT3A, SLC26A11, PLOD2, ZNF791, FBLIM1, TMEM219, YARS1, STXBP1, GPR161, RGS3, EIF2AK1, TBC1D20, LPL, ARCN1, FBXO28, MOSPD1, MON2, ZBTB41, RNF19A, VPS37B, NUDT2, DCTN2, C3orf38, TRIP10, EIF3F, LRIF1, ZNF639, DYNLT1, RNF40, C9orf72, IRF6, PPIE, YTHDF3, CEP68, VGLL4, POLR2J, KRAS, RABL6, KIF1A, RABL3, RTN3, MIER1, KANSL1, RESF1, SAT1, ADCY6, SPATA7, PGM2, TPR, OGA, ATP11B, TOM1L2, NUAK1, C14orf132, TRIM37, CKS2, CAB39L, DDX42, DNAJB1, ADAM17, TOX4, SBNO1, VPS54, ZCCHC8, KLHL7, GATAD2B, SNTA1, HMGN1, ETFDH, FASN, TCEAL9, RNF167, UFM1, ZNF143, POLDIP3, SEC23IP, ASL, ZCCHC17, MPPE1, NECTIN2, PPP2R5D, PRMT9, DIXDC1, RMND5A, MYO6, XPOT, MLPH, AQR, MTMR2, ACIN1, TCEA2, MEX3C, TERF1, RTCB, SMURF2, XPO7, MTMR4, CCZ1, OCIAD2, SS18L2, TJAP1, GGCT, RNF213, MACO1, NHLRC2, VPS13D, HPS4, CTDSP2, TPM4, TTC9C, SF1, GAN, ATAT1, MYL12A, VAMP8, RHBDD2, AFDN, ATP11C, PHYH, ETV3, CNBP, PATJ, LACTB, SCAF1, BRD4, AGAP1, ZC3H7A, TARS1, SDE2, CARD14, SMC5, USP30, TIPARP, MORF4L1, PYM1, KNL1, COG3, TBC1D15, TP53BP2, LSM14B, FAM168B, ABHD17C, ACSL1, COPS8, CAPZB, NAA35, ORMDL1, TFPI, ACTR1B, NCAPG, PCID2, EMG1, FAM91A1, HIPK3, THRAP3, AHCYL1, ELP1, PLAGL2, STK4, LAMC1, UVSSA, PDK2, UBE2B, SREBF1, AKAP13, EDF1, MALT1, MANF, PCF11, NUCB1, CRTC1, SARAF, MFSD11, YY1AP1, SC5D, ACBD5, ERBB3, NBR1, NAT9, ZNF2, MTIF3, P4HB, BZW1, UBALD1, PIGP, LPIN3, XRN1, NKIRAS2, NF1, CADM4, RAB5A, FADS3, TRIM11, BAG6, TAF7, ZKSCAN3, NLK, SGO2, ZC3H3, SNRPA1, RAB11FIP1, KCTD21, CUEDC2, FBXO34, NAA20, ARMCX3, FBXW4, HPN, GLTP, CD2AP, RASSF1, ATXN1, MRPS18A, ORC3, HAX1, CLEC16A, WDR83, UBAP2, TNFRSF1A, RIPK2, NUP98, WNK3, AFMID, KAT5, FGFR1OP2, KNOP1, NR1H2, SLC10A7, EXOSC1, GNAS, ESRP1, LINS1, ZNF280D, ARL8A, C5orf15, GPBP1L1, DICER1, TARS3, LSR, TMEM230, RP2, AP3S1, METTL4, ADNP, PPWD1, LRRC42, SF3B1, RPLP2, UBE2Z, FBXO21, GDE1, UNC45A, MAP3K9, GDAP2, NOM1, CUL7, ATP8B2, MOSPD2, GLA, PABPC1L, ABI1, PSAT1, LYSMD3, ARFGEF2, LMBR1, TUBGCP2, MORN3, UBE2D2, ENAH, SUMF2, CHKA, ALDH1L2, COG7, SLC9D1, RETREG3, EP300, IRS1, PTPRR, ARID2, FCSK, E4F1, FAM3A, HNRNPR, RBM27, ZKSCAN1, STAT3, GMEB2, CINP, PHB2, TMEM67, CEBPG, PPME1, TROAP, AFF4, USP54, ABAT, AMD1, ELP2, BIRC5, NUMBL, ZNF470, SIRAL2, ZNF384, ZBED4, THOC1, ATP5ME, STX17, LBR, SHOC2, TBC1D23, CREB3L1, SCYL3, LIAS, ZFC3H1, CCZ1B, RAPGEF5, TMEM63A, ZNF84, MLEC, NELFA, EVPL, RAB1A, TOP2A, ATPAF1, NDUFAF7, PRRC1, CLASRP, AFF1, IGFBP2, TOLLIP, ANKIB1, SHCBP1, ALKBH1, SMAD4, COPA, ZFAND3, PEX13, FAM168A, ARHGEF7, NHLRC3, RAD23A, SLC25A36, FGF13, SLC7A11, TIGD7, S100PBP, ITPKC, COX16, RGMB, CDON, NEK7, EDRF1, KIF4A, LUC7L, P2RX4, WDFY2, STK24, PPP1CB, ARID4A, SART1, GPATCH2L, SKIC8, MAPK8, PTGES3, HPGD, AFTPH, RAB2A, CALU, ERGIC1, LIX1L, TGDS, SLC38A12, AKR1A1, FAM110A, UGT2B17, GPR157, YIPF4, CCS, PAXBP1, KLHL12, RNF10, FAM162A, PPDPF, BKGD, CHTOP, OXSM, MEAF6, PIK3CB, SLC35H1, PPFIA1, TUT7, CEP250, LSM7, H2AC6, DDX6, TUBGCP6, ADD3, AP3B1, SPOPL, PPL, DEPDC1, GEMIN2, SRP9, FBXW7, ARPC3, SEZ6L2, RBM39, GOSR1, MAPKAPK2, NONO, KLC4, PATZ1, DIP2A, LIFR, PTTG1IP, CENPE, NFIX, MIS18BP1, WASHC3, CDS2, ACBD3, OS9, ACOT13, TES, WSB1, GFPT1, PARP2, CNOT12, AKNA, LGALS8, ERGIC3, RASA1, IST1, CHPT1, CBX4, TOGARAM1, SUN2, LRIG2, IFT56, PIN1, SCML2, ELAVL1, MSMO1, PRPF38B, RAD54L2, KAT7, NCOR1, ZNF646, FAM117A, CAMSAP2, HIPK2, NARS1, ZNF552, KCTD20, PPTC7, MTURN, MYSM1, TNFRSF19, ZC3H15, NAPEPLD, CDK13, CLPX, COPG1, RALGAPA1, PIAS2, ZNF785, SNRNP48, MIA3, CZIB, IFT27, WASHC4, SHPRH, PPIG, USP9X, ZNF445, YME1L1, PCGF2, FKBP10, PRPF3, TMEM128, TRAF3IP2, TFE3, TLE3, CHMP5, FYRD1, AMZ2, NGLY1, TRIB2, CEP20, KCTD5, BCL10, TTYH3, NKTR, TEAD3, PPARD, ETS2, CIRSR, YES1, ARHGEF10, VPS26C, RUFY1, SH3GL1, TTC39B, CRYBG3, BAIAP2L1, FECH, WBP4, PAN3, GINM1, AR, ZCCHC4, OSBP, KGD4, ZNF644, CA12, PCIF1, EIF3E, PPP4R2, TMEM50A, NR1H3, NUP35, ACBD4, RIMOC1, USP53, ADNP2, ATXN2, FAM120AOS, MAP3K2, HMGXB4, HNRNPH1, EEF1A1, RNF168, CEP44, GSK3B, RNF41, COQ10B, PITRM1, ATXN7, GFM2, STC1, PRKAB2, PRPF6, ATOX1, SNAP23, FZR1, KHDRBS1, MAP7, ARF4, SNX10, CDK1, COPS7A, KCND3, GOLGA5, ILK, KLHL21, SUMO2, ATG16L1, WDFY3, GPATCH1, NIBAN2, ARG2, CNOT1, RANBP10, CCDC186, CARS1, RPS6KB1, NARS2, TMEM39A, LASP1, ANKRD27, KIF2C, AP2S1, UBA6, TANC1, SCAMP2, NUDT12, LNX2, UBE2J1, WIPF2, STX6, STARD3NL, SH3BP4, NUDT9, RCOR3, TNFRSF10B, BOLA3, SHARPIN, MOB1A, STT3A, CDC14B, SLK, OSGEPL1, RHEB, METTL21A, CDH1, DYNLRB1, SLC25A29, WIPI1, ZBTB37, CAPZA1, SLC11A2, NDUFB4, KIF22, GOLT1B, CSNK1D, POMZP3, PLEKHM1, KLF15, PHKA1, GNA13, MIDN, ARL8B, ZDHHC4, MAP3K3, ZNF667, TAF11, UBL3, PTOV1, CETN2, DCAF8, ZC3H6, PAG1, MED13, SPIRE1, CYP20A1, PGAP2, ARL2BP, POGZ, PCMTD1, ZNF337, CYRIB, SNUPN, PLAAT3, PPP1R10, LARP7, WDR48, TNKS2, RRN3, BMPR1A, TACC3, DDRGK1, RBM26, CSDE1, SIRT2, ETFA, SUSD6, ATP6V1E1, BCAS4, CNPY3, FAM156A, CBLL1, FAM177A1, EIF5B, NISCH, MTCH1, MAU2, ARRB2, SETX, FUBP3, TUBGCP3, UNKL, MARF1, UAP1, RNGTT, RBSN, RALBP1, SP3, SLC25A33, NDUFAF1, CCDC66, NUDT21, GBE1, AADAT, REXO2, PITPNC1, FOXA1, MED10, MAP3K10, EIF3L, GGPS1, ZNF250, TOB2, NDUFV2, ERBIN, RIC8B, FXR1, RICTOR, CFAP69, LTN1, CSRNP2, PLPP3, AK4, UBXN4, ICE1, RAP1B, CMTR2, NDUFB7, CSRP1, ASPM, FHDC1, TRMT61B, RMND5B, MARK3, DHX15, BLVRB, MZF1, AP2A1, SETDB2, LTAP1, SERINC1, SLC37A1, DNAJC13, PAK4, SERINC3, TULP3, CEPT1, NUFIP2, ZNF414, TMEM147, PLD2, LRRFIP2
